Paper: PMC5006661
Source: Rummagene, which extracts columns of genes from supplementary tables. Genes are given as human symbols even where the study used another organism, and not in the table's order.

Column: main.nxml--Gene
Caption: **Table 4**  Validation of genetic variants previously reported in invasive pneumococcal disease in the current pneumococcal meningitis cohortCARD8dIL-10IRAK4MALMYD88TLR2TLR4
Genes (6): IL10, IRAK4, MAL, MYD88, TLR2, TLR4
